Paper: PMC4606938
Source: Rummagene, which extracts columns of genes from supplementary tables. Genes are given as human symbols even where the study used another organism, and not in the table's order.

Column: v1.xml-Table_3-Gene
Genes (17): FERMT2, CELF1, PICALM, INPP5D, ZCWPW1, NME8, EPHA1, CD2AP, MS4A6A, ABCA7, CASS4, MEF2C, CR1, BIN1, CLU, PTK2B, SORL1
